Paper: PMC8295310
Source: Rummagene, which extracts columns of genes from supplementary tables. Genes are given as human symbols even where the study used another organism, and not in the table's order.

Column: 41598_2021_Article_94116.nxml--Gene_name
Caption: Then, 2.0 μL of the reverse transcription product, **1**  Primers informationCOL1A1FORWARDREVERSECOL1A2miR-513b-5pRT PrimerTNF-αIL-1βIL-6MMP2MMP3MMP9TIMP4GAPDH
Genes (8): COL1A1, COL1A2, GAPDH, IL6, MMP2, MMP3, MMP9, TIMP4
